Paper: PMC8870530
Gene lists read by software from the paper's tables and supplementary files (Rummagene). Names were converted to human gene symbols, whatever the organism studied; row order is not kept.

Column: v1.xml-TABLE_1-Gene
Genes (17): MDM2 BAX XPC FDXR PRKDC GADD45A POLH PCNA SESN1 SGK1 CDKN1A DDB2 BCL2 BBC3 IGF1R GAPDH STAT5B
